Paper: PMC12153010
Source: Rummagene, which extracts columns of genes from supplementary tables. Genes are given as human symbols even where the study used another organism, and not in the table's order.

Column: TEMI_14_2508766.nxml-Table_3-Unnamed_1
Genes (8): ABI2, APP, GNG8, MYO10, PLK2, PRKACB, SRC, WASL

Column: TEMI_A_2508766_SM3392.docx-0-Unnamed_1
Genes (9): A4GALT, BSDC1, CDCA4, RNF130, RORB, SLC7A5, TSPAN4, VWF, ZNF469

Column: TEMI_A_2508766_SM3392.docx-1-Nearest_TSS_Gene
Genes (255): AACS, ACOT6, ACTL10, ADAMTS10, ADAMTS15, ADAMTS5, ADAMTSL2, ADAP1, ADGRD1, AFF3, AKT3, ALCAM, ANKDD1A, ANKRD30BL, ANKRD53, ANKS1B, AP2A2, APBB2, ARG2, ARHGAP10, ARHGAP28, ARHGEF25, ARMC9, ARMH4, ARX, ASNS, ATAD3C, BACE2, BAMBI, BCAS4, BEST4, BMP2, CALB2, CAMK1D, CAMSAP2, CAPN12, CCDC54, CCNE1, CCT8L2, CD24, CDC25C, CEBPA, CFAP100, CFAP46, CFAP69, CFAP70, CHMP6, CIMAP1D, CISD1, CLEC11A, CLVS1, COL12A1, COL9A3, CPLX4, CPNE8, CPVL, CREB5, CRELD2, CSNK1G3, CTTNBP2NL, CXCL6, CYBRD1, DAB2, DCBLD2, DDAH1, DMRTA1, DST, DYSF, ELL2, EPOR, ERCC6L2, ERG, ESR2, ESYT3, F7, FERMT1, GABRA3, GALK1, GALNT11, GALNT9, GARNL3, GCA, GLIPR1L2, GNL1, GOLGA6B, GPD1L, GPR19, GRAMD2B, GTF2H5, H1-5, H2AC16, HBP1, HOOK2, HOXA9, HOXB4, HPCAL4, HSD17B12, HSPA4L, ID4, IGF2BP3, IGFBP7, IMPACT, ITGA3, ITGBL1, IVD, JAKMIP3, KCNJ12, KCNJ6, KCNK9, KCTD16, KHDC1, KIF16B, KLHL32, KLK8, LHFPL1, LHFPL5, LMO1, LMX1B, MACF1, MANEAL, MAPK11, MAST4, MEIS2, MOCS1, MRPL23, MRPL55, MSX2, MT1G, MTMR3, MYBPC2, MYORG, N4BP1, NBEAL1, NBPF14, NCAN, NEO1, NFATC2, NKX2-3, NKX6-2, NPBWR2, NPL, NPM2, NR2F2, OCEL1, ODAD2, OLFML2B, OR1F1, OSBPL1A, OXCT1, PCDH8, PCDHGA7, PCDHGB6, PDGFRA, PHACTR3, PLA2G7, PLEKHH3, POU3F3, PPIC, PPP1R2B, PRKAR1B, PRKCD, PRR5L, PRSS50, PTCH1, PTGFRN, PTPRK, PURA, QDPR, RAB3C, RAD21L1, RAPH1, RASGEF1C, REXO1, RGPD1, RHOV, RIPK3, RIPOR1, RNF220, RNH1, RORB, RUFY1, RYR2, SALL3, SBK2, SCG3, SDCBP2, SEC61G, SETD6, SHB, SLAIN1, SLC14A1, SLC22A31, SLC25A27, SLC37A2, SLC45A3, SMOC2, SNAI2, SNU13, SOWAHC, SOX1, SP3, SPATA20, SPEN, SPPL2B, SRXN1, ST3GAL6, STRIT1, SYN1, SYT3, TANC1, TBX15, TEX29, TIPE1, TMEM17, TMEM181, TMEM51, TMTC2, TP53TG3D, TPD52, TPSD1, TRAF3IP3, TRAPPC9, TRIM43, TRIM51, TRPC1, TUBB3, TUBB6, TXNRD1, UBE2C, USP2, VSX2, WDR19, WSCD2, XXYLT1, ZBTB7B, ZDHHC2, ZFHX4, ZFP90, ZNF184, ZNF213, ZNF32, ZNF467, ZNF468, ZNF470, ZNF516, ZNF569, ZNF57, ZNF665, ZNF714, ZNF724, ZNF763, ZSCAN1, ZSCAN18, ZSCAN20, ZYG11A

Column: TEMI_A_2508766_SM3392.docx-2-Nearest_TSS_Gene
Genes (31): ACSF3, ADGRB1, AK4, AP2A2, ARHGAP8, BICDL2, CD302, CDH5, CELSR1, COL27A1, FST, HLA-DRB5, IQSEC1, KANSL1L, KLF16, LMCD1, MEGF6, MTX3, NUDT22, PCSK6, PODXL2, PPM1F, RNF208, SMIM45, TBL1Y, TNP1, TUBB2B, TVP23C-CDRT4, VPS51, WFDC1, ZNF729
